Paper: PMC10315792
Source: Rummagene, which extracts columns of genes from supplementary tables. Genes are given as human symbols even where the study used another organism, and not in the table's order.

Column: CAM4-12-12975-s001.docx-2-Unnamed_0
Caption: least 4 cycles and all patients were treated as the flowchart shown in Figure **S1**  Data S1  Click here for additional data file
Genes (7): CD19, CD4, CD5, CD7, CD8A, NCAM1, PTPRC
